Gene lists read by software from the paper's tables and supplementary files (Rummagene). Names were converted to human gene symbols, whatever the organism studied; row order is not kept.

Genes (43): ASF1B ATAD2 BARD1 BAX BBC3 BIRC5 BRCA1 BRCA2 BTG2 CASP2 CASP6 CDKN1A CENPE CYFIP2 DEPDC1 DGKA FAS HELLS HMMR KIF18B MDM2 NDRG1 PHLDA3 PIDD1 PLK2 PLK3 PLK4 PMAIP1 POLD3 RAD51AP1 RPS27L RRAD SERPINB5 SESN1 SPC24 TNFRSF10B TNFRSF10D TP53I3 TP53INP1 TP73 TRIAP1 TXNIP ZMAT3
Column: 41467_2026_78596_MOESM8_ESM.xlsx-Fig6d-gene

Genes (30): ANG BARD1 BRCA2 CCL5 CDC25A CENPE CENPF CHAF1A DKK1 E2F1 E2F2 FAS GDF15 GINS2 HMGB1 HMMR IGF1 IGFBP6 IL32 KIF15 KNL1 LCP1 MMP9 NDC80 PGF PLAU PLK4 SERPINE1 SPP1 STIL
Column: 41467_2026_78596_MOESM8_ESM.xlsx-SupplFig6b-gene

Paper: PMC13686983
